Source: Rummagene, which extracts columns of genes from supplementary tables. Genes are given as human symbols even where the study used another organism, and not in the table's order.

Genes (6): CYP3A5, GSTM5, GSTM3, GSTM2, GSTM4, GSTM1
Column: peerj-12-18360-s001.docx-0-Gene

Paper: PMC11512548
